Paper: PMC8991711
Source: Rummagene, which extracts columns of genes from supplementary tables. Genes are given as human symbols even where the study used another organism, and not in the table's order.

Column: main.nxml--Unnamed_2
Caption: calnexin (CANX) and transcription intermediary factor-1 beta (TRIM28) were the top 3 down-regulated proteins (**Table 2**)  Proteins that were (A) up or (B) down-regulated proteins in differentiated SH-SY5Y neural cells following exposure to TMCGene symbolDLDAHNAKVIMC1QBPANXA2FUSP4HBVDAC1HSPA9SRP14PHBPGAM1MIFACAT1FSCN1YWHAGATP5F1ARPL7APSME2HSPD1FASNPKMRPS15PDIA3TAGLN2TUBB2BLRRC59HMGB1HSP90AB1LDHBTUBB3TUBB4BACTC1TKTPDIA6SFPQH2AFZH2AFY2PHB2UCHL1TUBB6MDH2PGK1AKR1B1NPM1ENO1HNRNPA2B1TUBA1BRPL4PPIBRPL10ARANPGD
Genes (53): ACAT1, ACTC1, AHNAK, AKR1B1, ANXA2, ATP5F1A, C1QBP, DLD, ENO1, FASN, FSCN1, FUS, H2AZ1, HMGB1, HNRNPA2B1, HSP90AB1, HSPA9, HSPD1, LDHB, LRRC59, MACROH2A2, MDH2, MIF, NPM1, P4HB, PDIA3, PDIA6, PGAM1, PGD, PGK1, PHB1, PHB2, PKM, PPIB, PSME2, RAN, RPL10A, RPL4, RPL7A, RPS15, SFPQ, SRP14, TAGLN2, TKT, TUBA1B, TUBB2B, TUBB3, TUBB4B, TUBB6, UCHL1, VDAC1, VIM, YWHAG
